Source: Rummagene, which extracts columns of genes from supplementary tables. Genes are given as human symbols even where the study used another organism, and not in the table's order.

Genes (430): A2M ACE ACTR2 ADA ADAM10 ADAM12 ADAM15 ADAM17 ADAM23 ADAM28 ADAM9 ADM ADM2 AFDN AGRN AGRP AGT ALOX5AP AMH ANGPT2 ANGPTL2 ANGPTL4 ANOS1 ANXA1 APLN APOA1 APOC1 APOC2 APOD APOE APP AREG ARF1 ARPC5 ASIP AZGP1 B2M BGN BMP2 BMP7 BMP8B BST1 BST2 BTLA C1QA C1QB C3 C4BPA C5 CALCB CALM1 CALM2 CALM3 CALR CAMP CCL13 CCL17 CCL18 CCL19 CCL2 CCL20 CCL21 CCL22 CCL23 CCL24 CCL28 CCL3 CCL4 CCL5 CCL7 CCL8 CCN1 CCN2 CD14 CD1D CD274 CD34 CD36 CD40LG CD47 CD48 CD55 CD58 CD59 CD6 CD70 CDH1 CFH CGN CHAD CLCF1 CNTN4 COL11A1 COL14A1 COL16A1 COL18A1 COL1A1 COL1A2 COL3A1 COL4A1 COL4A2 COL4A5 COL5A2 COL5A3 COL6A1 COL6A2 COL6A3 COL7A1 COL8A1 COL9A1 COL9A2 COL9A3 COMP CP CSF1 CTF1 CTHRC1 CXCL1 CXCL10 CXCL11 CXCL12 CXCL13 CXCL16 CXCL2 CXCL3 CXCL5 CXCL6 CXCL8 CXCL9 DCN DKK1 DKK2 DLK1 DLL1 DLL3 DSC2 DUSP18 EBI3 ECM1 EDA EDN1 EFEMP1 EFEMP2 EFNA1 EFNA3 EFNA4 EFNA5 EFNB1 EFNB2 EGF EREG F10 F13A1 F8 FABP5 FADD FARP2 FASLG FBLN1 FBN1 FGF1 FGF10 FGF11 FGF13 FGF17 FGF18 FGF2 FGF7 FGL1 FIRRM FN1 FST FYN GAL GAS6 GDF10 GDF11 GHRL GNAI2 GNAS GPC3 GPC6 GPI GSTP1 GZMB HBEGF HEBP1 HGF HLA-A HLA-B HLA-C HLA-E HLA-F HLA-G HMGB1 HRAS HSP90AA1 HSP90B1 HSPA1A HSPA8 HSPG2 ICAM1 ICAM2 ICAM3 ICAM4 IFNB1 IFNG IFNL1 IGF1 IGF2 IGFBP4 IL10 IL12B IL15 IL16 IL17B IL18 IL1A IL1B IL1RN IL23A IL27 IL34 IL6 IL7 INHA INHBA INHBB INHBC IRAK4 ITGB2 ITGB3BP JAG1 JAG2 JAM3 KITLG KLRB1 L1CAM LAMA1 LAMA2 LAMA3 LAMA4 LAMA5 LAMB1 LAMB2 LAMB3 LAMC1 LAMC2 LAMC3 LEP LGALS1 LGALS3BP LGALS8 LIF LILRB4 LIN7C LIPC LIPH LPL LRPAP1 LTA LTB LTBP3 LTF LUM LY6G5C LYPD3 LYZ MADCAM1 MAPK1 MDK MELTF MFAP2 MFAP5 MFGE8 MFNG MMP12 MMP2 MMP7 MMP9 MTMR4 NAMPT NCAM1 NID1 NLGN2 NPNT NPW NRG1 NRG2 NRG3 NRG4 NRTN NTF3 NTN1 NTNG2 NUCB2 NXPH3 OSM OXT P4HB PAPLN PDAP1 PDCD1LG2 PDGFA PDGFB PDGFC PDGFD PECAM1 PENK PGF PI3 PIGF PIP PKM PLA2G10 PLAT PLAU PLTP PNOC PODXL PODXL2 POMC PON2 PROC PROS1 PRSS23 PSAP PSEN1 PSPN PTDSS1 PTGS2 PTHLH PTN PVR QDPR QRFP RARRES2 RBP4 RGMA RGMB RLN2 RPS19 RPS27A RSPO1 RSPO3 RTN4 S100A1 S100A8 S100A9 SAA1 SCT SELPLG SEMA3A SEMA3B SEMA3C SEMA3D SEMA3E SEMA4A SEMA4B SEMA4C SEMA4D SEMA4F SEMA4G SEMA6A SEMA6D SEMA7A SERPINA1 SERPINC1 SERPINE1 SERPINE2 SERPING1 SFRP1 SFTPD SHBG SLIT1 SLPI SPINK1 SPINT1 SPON2 SPP1 SPTAN1 SYK TCTN1 TF TFPI TG TGFA TGFB1 TGFB2 TGFB3 TGM2 TGS1 THBS1 THBS2 TIMP1 TIMP2 TIMP3 TLN1 TNC TNF TNFSF10 TNFSF12 TNFSF13 TNFSF13B TNFSF14 TNFSF15 TNFSF18 TNFSF4 TNFSF8 TNFSF9 TP53 UBA52 UBB UBC UCN2 VCAM1 VCAN VCL VEGFA VEGFB VIM VTN VWF WNT1 WNT2B WNT5A WNT7A WNT7B ZG16B ZP3
Column: Table_2.XLSX-Myeloid-iCAF-Unnamed_6
Caption: full ranking lists of TNBC analysis using LR hunting and SingleCellSignalR were listed in **Supplementary Tables 2**  Click here for additional data file

Genes (377): ABCA1 ACKR1 ACKR2 ACKR4 ACVR1 ACVR1B ACVR2A ACVR2B ACVRL1 ADAM17 ADCY1 ADCY7 ADCY9 ADCYAP1R1 ADGRE2 ADGRE5 ADRA2A ADRA2B ADRB2 AGR2 AGTR1 AGTR2 ALCAM ALOX5 AMFR APLP2 AQP1 ASGR1 ATRN AXL BAMBI BCAM BDKRB2 BMPR1A BMPR2 C3AR1 C5AR1 CACHD1 CACNA1C CALCRL CANX CAV1 CCR1 CCR10 CCR5 CCR7 CCR8 CCRL2 CD109 CD151 CD2 CD244 CD247 CD27 CD36 CD38 CD4 CD40 CD44 CD46 CD47 CD48 CD63 CD69 CD72 CD74 CD79A CD81 CD82 CD9 CD96 CHRM3 CLDN4 CLEC2D CMKLR1 CMKLR2 CNTFR CNTN1 CNTNAP1 COL13A1 CRHR1 CRLF1 CSF1R CSPG4 CXCR3 CXCR4 CXCR6 DCBLD2 DDR1 DDR2 DPP4 DSG2 DYSF EDA2R EDNRA EDNRB EFNA3 EGFR ENG ENPEP EPHA2 EPHA3 EPHA4 EPHB2 EPHB3 EPHB4 EPHB6 EPOR ERAP1 ERBB2 ERBB3 ERBB4 ERG28 ESAM EZR F2R F3 FAS FCGR2A FGFR1 FGFR2 FGFR4 FGFRL1 FLT1 FPR1 FSHR FZD1 FZD10 FZD2 FZD3 FZD4 FZD5 FZD6 FZD7 FZD8 GFRA1 GFRA2 GJB2 GP1BA GPC1 GPC4 GPR162 GPR20 GPR39 GPR75 GPR84 GRM7 HFE HLA-F HTR2A IFITM1 IFNAR1 IFNAR2 IFNGR1 IFNGR2 IGF1R IGF2R IL10RA IL10RB IL12RB1 IL15RA IL17RB IL17RC IL18BP IL18R1 IL1R1 IL1RAP IL1RAPL1 IL27RA IL2RA IL2RB IL2RG IL36R IL6R IL6ST IL7R INSR ITGA1 ITGA11 ITGA2 ITGA2B ITGA3 ITGA4 ITGA5 ITGA6 ITGA7 ITGA8 ITGA9 ITGAE ITGAL ITGAM ITGAV ITGB1 ITGB2 ITGB3 ITGB4 ITGB5 ITGB8 JMJD6 KCNA3 KCND1 KCND2 KCNJ15 KCNN4 KCNQ3 KIT KLRC1 KLRD1 KLRG1 KREMEN1 LAIR1 LDLR LEPR LIFR LILRA4 LILRB2 LINGO1 LPAR1 LPAR2 LPAR4 LRP1 LRP11 LRP4 LRP5 LRP6 LRRC4C LTBR LY96 MAG MC1R MCAM MERTK MGRN1 MRC2 MSN MUSK MYLK NCSTN NECTIN2 NEO1 NGFR NOTCH1 NOTCH2 NOTCH3 NOTCH4 NPTN NRP1 NRP2 NRXN2 NRXN3 NT5E NTRK1 NTRK3 OCLN OGFR OSMR OXTR P2RX7 P2RY12 P2RY14 PDCD1 PDCD2 PDE1A PDE1B PDGFRA PDGFRB PGAP6 PGRMC1 PLA2R1 PLAUR PLD2 PLPP6 PLSCR4 PLXNA1 PLXNA2 PLXNA3 PLXNA4 PLXNB1 PLXNB2 PLXNC1 PLXND1 PRLR PROCR PTGDR PTGDR2 PTGIR PTH1R PTH2R PTPRA PTPRF PTPRG PTPRM PTPRS PTPRU PVR RAMP1 RAMP2 RAMP3 RET RIPK1 ROBO1 ROBO3 ROBO4 ROR1 ROR2 RPSA RTN4R RXRA RYK S1PR1 S1PR3 S1PR4 S1PR5 SCARB1 SCARF1 SDC1 SDC2 SDC3 SDC4 SELL SIRPA SIRPG SLC16A4 SLC37A1 SLC40A1 SLC45A3 SLC9C2 SMAD3 SORL1 SORT1 ST14 STRA6 TBXA2R TFRC TGFBR1 TGFBR2 TGFBR3 THBD THY1 TIE1 TIGIT TLR4 TLR5 TLR6 TLR7 TMEM222 TMEM67 TNFRSF10A TNFRSF10B TNFRSF10C TNFRSF10D TNFRSF11B TNFRSF12A TNFRSF13B TNFRSF14 TNFRSF18 TNFRSF19 TNFRSF1A TNFRSF1B TNFRSF21 TNFRSF25 TNFRSF4 TNFRSF8 TNFRSF9 TRADD TRAF2 TRAF3 TREM2 TRPC5 TSHR TYRO3 TYROBP UNC5B VANGL1 VIPR2 VLDLR ZNRF3
Column: Table_2.XLSX-Myeloid-iCAF-Unnamed_7
Caption: full ranking lists of TNBC analysis using LR hunting and SingleCellSignalR were listed in **Supplementary Tables 2**  Click here for additional data file

Genes (291): A2M ACTR2 ADA ADAM10 ADAM12 ADAM15 ADAM17 ADAM28 ADAM9 ADCYAP1 ADM AFDN AGRN ALOX5AP ANGPT1 ANOS1 ANXA1 APOC1 APOC2 APOD APOE APP AREG ARF1 ARPC5 ASIP AZGP1 B2M BGN BMP2 BMP4 BST1 C1QA C1QB C3 C4B C5 CALM1 CALM2 CALM3 CALR CAMP CCL13 CCL18 CCL19 CCL2 CCL20 CCL22 CCL23 CCL28 CCL3 CCL4 CCL5 CCL7 CCL8 CCN1 CCN2 CD14 CD36 CD55 CD6 CD70 CDH1 CGA CLCF1 CLEC3A COL11A1 COL18A1 COL1A1 COL1A2 COL3A1 COL5A1 COL5A2 COL6A1 COL6A2 COL6A3 COL9A2 CP CSF1 CTHRC1 CXCL1 CXCL10 CXCL11 CXCL12 CXCL13 CXCL16 CXCL2 CXCL3 CXCL5 CXCL8 CXCL9 DCN DKK2 DLK1 DLL1 DSC2 DUSP18 EBI3 ECM1 EDN1 EFEMP2 EFNA1 EFNA3 EFNA5 EFNB1 EFNB2 EPGN EREG F13A1 F8 FABP5 FADD FARP2 FASLG FBLN1 FBN1 FGF11 FIRRM FN1 FST FYN GAS6 GDF11 GNAI2 GNAS GPC6 GPI GSTP1 GZMB HBEGF HDC HEBP1 HGF HLA-A HLA-B HLA-C HLA-E HLA-G HMGB1 HRAS HSP90AA1 HSP90B1 HSPA1A HSPA8 ICAM1 ICAM2 ICAM3 ICAM4 IFNG IGF1 IGFBP4 IL10 IL13 IL15 IL16 IL18 IL1A IL1B IL1RN IL27 IL6 IL7 INHBA INSL3 IRAK4 ITGB2 ITGB3BP JAG1 KLRB1 LAMA2 LAMA5 LAMB2 LAMB3 LAMC1 LGALS1 LGALS3BP LGALS8 LGALS9 LIF LIN7C LIPC LIPH LPL LRPAP1 LTB LTBP1 LTBP3 LTF LUM MAPK1 MDK MELTF MFAP2 MFGE8 MFNG MMP1 MMP12 MMP2 MMP7 MMP9 MTMR4 NAMPT NPW NUCB2 OMG OSM PAPLN PDAP1 PDCD1LG2 PDGFA PDGFB PDGFC PECAM1 PIP PKM PLAT PLAU PLTP PNOC POMC PROC PROS1 PRSS23 PSAP PSEN1 PTDSS1 PTGS2 PVR RBP4 RGMB RPS19 RPS27A RTN4 S100A8 S100A9 SAA1 SCT SELPLG SEMA3A SEMA3C SEMA4A SEMA4B SEMA4C SEMA4D SEMA4F SEMA4G SEMA7A SERPINA1 SERPINC1 SERPINE1 SERPING1 SFRP1 SPON2 SPP1 SPTAN1 SYK TCTN1 TFPI TGFA TGFB1 TGFB2 TGM2 TGS1 THBS1 THBS2 TIMP1 TIMP2 TIMP3 TLN1 TNC TNF TNFSF10 TNFSF12 TNFSF13 TNFSF13B TNFSF14 TNFSF9 TP53 TYROBP UBA52 UBB UBC VCAM1 VCAN VCL VEGFA VEGFB VIM WNT5A ZG16B ZP3
Column: Table_2.XLSX-Myeloid-iCAF-Unnamed_12
Caption: full ranking lists of TNBC analysis using LR hunting and SingleCellSignalR were listed in **Supplementary Tables 2**  Click here for additional data file

Genes (241): ABCA1 ACKR2 ACKR3 ACKR4 ACVR1 ACVR1B ACVR2A ACVR2B ACVRL1 ADAM17 ADCYAP1R1 ADGRE2 ADGRE5 ADGRG1 ADRA2A ALCAM ALOX5 AMFR APLP2 AXL BAMBI BCAM BMPR1A BMPR2 C5AR1 CACHD1 CACNA1C CANX CAV1 CCR10 CD109 CD151 CD27 CD38 CD40 CD44 CD46 CD47 CD63 CD69 CD74 CD81 CD82 CD9 CD96 CLEC2B CLEC2D CNTN1 COL13A1 CRHR1 CSF1R CSPG4 CXCR3 DCBLD2 DDR1 DDR2 DPP4 DSG2 EDNRA EDNRB EGFR ENG EPHA2 EPHA4 EPHB2 EPHB3 EPHB4 EPHB6 ERAP1 ERBB2 ERBB3 ERG28 EZR F11R F2R F3 FAS FCGR2A FGFR1 FGFR2 FZD1 FZD2 FZD3 FZD4 FZD6 FZD7 GJB2 GPC1 GPC2 GRM7 HAVCR2 HFE HLA-F HMMR HRH1 IFITM1 IFNGR1 IFNGR2 IGF1R IGF2R IL10RA IL10RB IL13RA1 IL15RA IL17RC IL18BP IL1R1 IL1R2 IL1RAP IL27RA IL2RB IL4R IL6ST IL7R INSR ITGA1 ITGA11 ITGA2 ITGA3 ITGA4 ITGA5 ITGA9 ITGAE ITGAV ITGB1 ITGB2 ITGB4 ITGB5 ITGB8 JMJD6 KCNA3 KCND1 KCNJ15 KLRD1 LDLR LEPR LIFR LPAR1 LRP1 LRP11 LRP4 LRP5 LRP6 LRP8 LTBR LY96 MC1R MET MRC2 MSN MYLK NCSTN NECTIN2 NEO1 NGFR NOTCH1 NOTCH2 NOTCH3 NOTCH4 NPTN NRP1 NRP2 NRXN2 NRXN3 NT5E OSMR PDCD2 PDE1A PDE1B PDGFRA PDGFRB PGRMC1 PLAUR PLD2 PLPP6 PLSCR4 PLXNA1 PLXNA3 PLXNB1 PLXNB2 PLXNC1 PLXND1 PRLR PROCR PTGDR PTGIR PTH1R PTH2R PTPRA PTPRF PTPRM PTPRU RAMP2 RIPK1 ROR2 RPSA RTN4R RTN4RL1 RXRA RYK S1PR3 S1PR5 SCARB1 SDC1 SDC2 SDC3 SDC4 SIRPA SLC16A4 SLC40A1 SMAD3 SORT1 STRA6 TBXA2R TFRC TGFBR1 TGFBR2 TGFBR3 THY1 TIGIT TLR4 TMEM222 TMEM67 TNFRSF10B TNFRSF10D TNFRSF11B TNFRSF12A TNFRSF14 TNFRSF17 TNFRSF19 TNFRSF1A TNFRSF1B TNFRSF21 TNFRSF8 TRADD TRAF2 TREM1 UNC5B VANGL1 VIPR2 VLDLR
Column: Table_2.XLSX-Myeloid-iCAF-Unnamed_13
Caption: full ranking lists of TNBC analysis using LR hunting and SingleCellSignalR were listed in **Supplementary Tables 2**  Click here for additional data file

Genes (324): A2M ACTR2 ADAM10 ADAM12 ADAM15 ADAM17 ADAM23 ADAM28 ADAM9 ADM AFDN AGRN ANGPT1 ANOS1 ANXA1 APOA1 APOA2 APOC2 APOE APP AREG ARPC5 B2M BCAN BDNF BGN BMP2 BMP8A BMP8B BST1 BTC BTLA C1QA C1QB C3 C4A C4B CALCB CALM1 CALM2 CALM3 CALR CCL13 CCL14 CCL18 CCL2 CCL23 CCL3 CCL5 CCL7 CCL8 CCN1 CCN2 CD14 CD36 CD40LG CD55 CD6 CDH1 CLCF1 COL16A1 COL18A1 COL1A1 COL1A2 COL3A1 COL4A1 COL4A2 COL4A4 COL4A5 COL5A1 COL5A2 COL5A3 COL6A1 COL6A2 COL6A3 COL7A1 COL8A1 COL9A2 COL9A3 CSF1 CSF2 CTF1 CTHRC1 CXCL10 CXCL12 DCN DHH DKK1 DLL1 DSC2 DUSP18 EBI3 EDA EDIL3 EDN1 EDN2 EFEMP1 EFEMP2 EFNA1 EFNA4 EFNA5 EFNB1 EFNB2 EPGN EREG F13A1 F8 FABP5 FADD FARP2 FASLG FBLN1 FBN1 FGF1 FGF11 FGF13 FGF18 FGF2 FGF5 FGF7 FGF9 FIRRM FN1 FST FYN GAS6 GDF11 GDF5 GDF9 GHRL GIP GNAI2 GNAS GPC6 GPI GSTP1 GZMB HAS2 HBEGF HGF HLA-A HLA-B HLA-C HLA-E HMGB1 HPX HRAS HSP90AA1 HSP90B1 HSPA8 HSPG2 ICAM1 ICAM4 IFNG IGF1 IGF2 IGFBP4 IGFL3 IL10 IL11 IL15 IL16 IL18 IL1A IL1B IL1RN IL23A IL34 IL6 IL7 INHBA INHBB IRAK4 ITGB2 ITGB3BP JAG1 JAG2 JAM3 L1CAM LAMA1 LAMA2 LAMA3 LAMA4 LAMA5 LAMB1 LAMB2 LAMB3 LAMC1 LGALS1 LGALS3BP LGALS8 LGALS9 LIF LIN7C LPL LRP1B LRPAP1 LTA LTB LTBP1 LTF LUM MADCAM1 MDK MELTF MFAP2 MFAP5 MFGE8 MFNG MMP12 MMP2 MMP7 MMP9 MTMR4 NCAM1 NGF NID1 NID2 NLGN2 NRG1 NRG2 NTN1 OMG OSM P4HB PDAP1 PDCD1LG2 PDGFA PDGFB PDGFC PDGFD PF4 PGF PKM PLAT PLAU PLTP POMC PRND PROS1 PRSS23 PSAP PSEN1 PSPN PTDSS1 PTGS2 PTN RGMA RGMB RIMS2 RPS27A RSPO2 RSPO3 RTN4 S100A1 S100A9 SELPLG SEMA3A SEMA3B SEMA3C SEMA3D SEMA3E SEMA3G SEMA4A SEMA4B SEMA4C SEMA4D SEMA4F SEMA4G SEMA5A SEMA7A SERPINA1 SERPINC1 SERPINE1 SERPINE2 SERPING1 SFRP1 SFTPD SLIT1 SLIT2 SORBS1 SPP1 SPTAN1 SYK TCTN1 TFPI TGFA TGFB1 TGFB2 TGFB3 TGM2 TGS1 THBS1 TIMP1 TIMP2 TIMP3 TLN1 TNC TNF TNFSF10 TNFSF12 TNFSF13 TNFSF14 TNFSF4 TNFSF9 TP53 TSLP UBA52 UBB UBC UCN2 VCAM1 VCAN VCL VEGFA VEGFB VEGFC VIM VTN VWF WNT1 WNT5A WNT7B ZP3
Column: Table_2.XLSX-Myeloid-iCAF-Unnamed_18
Caption: full ranking lists of TNBC analysis using LR hunting and SingleCellSignalR were listed in **Supplementary Tables 2**  Click here for additional data file

Genes (205): ABCA1 ACVR1 ACVR2A ACVRL1 ADAM17 ADGRE2 ADGRE5 ADGRG1 ADORA2B AGTR1 ALCAM AMFR APLP2 AXL BEX3 BMPR1A BMPR1B BMPR2 BOC C3AR1 CANX CAV1 CCR1 CD109 CD151 CD40 CD44 CD46 CD47 CD63 CD74 CD81 CD82 CD9 CDH10 CNTNAP1 COL13A1 CSF1R CSPG4 DCBLD2 DDR1 DDR2 DSG2 EDA2R EDNRA EDNRB EGFR ENG EPHA2 EPHA5 EPHB2 EPHB3 ERBB2 ERG28 ESAM EZR F2R F3 FAS FCGR2A FGFR1 FGFR4 FPR3 FZD1 FZD2 FZD6 GJB2 GPC1 GPR162 GPR39 HAVCR2 HFE HLA-F HMMR IFITM1 IFNGR1 IFNGR2 IGF1R IGF2R IGFLR1 IL10RB IL11RA IL12RB1 IL15RA IL17RC IL18BP IL1R1 IL1R2 IL1RAP IL27RA IL36R IL6ST IL7R ITGA1 ITGA11 ITGA2 ITGA3 ITGA4 ITGA5 ITGA6 ITGAV ITGB1 ITGB3 ITGB5 ITGB6 ITGB8 JMJD6 KCND1 KCNQ5 KREMEN1 LDLR LGR4 LIFR LINGO1 LRP1 LRP5 LRP6 LTBR LY96 MCAM MET MRC2 MSN MYLK NCSTN NECTIN2 NEO1 NOTCH1 NOTCH2 NOTCH3 NRCAM NRP1 NRP2 NRXN2 NT5E ORAI2 OSMR PDCD2 PDE1A PDGFRA PDGFRB PGRMC1 PLAUR PLPP6 PLSCR4 PLXNA1 PLXNA2 PLXNB1 PLXNB2 PLXND1 PTGDR PTGIR PTPRA PTPRF PTPRM PTPRS PVR RAMP2 RHBDL2 RIPK1 ROBO1 ROBO2 ROBO3 ROR1 ROR2 RPSA RTN4R RXRA RYK S1PR3 SCARB1 SCN8A SDC1 SDC2 SDC3 SDC4 SLC16A4 SMAD3 SORT1 TBXA2R TFRC TGFBR1 TGFBR2 TGFBR3 THY1 TLR4 TLR6 TMEM222 TMEM67 TNFRSF10A TNFRSF10B TNFRSF10C TNFRSF10D TNFRSF12A TNFRSF14 TNFRSF19 TNFRSF1A TNFRSF1B TNFRSF21 TRADD TRAF2 TSPAN1 TYRO3 UNC5B VANGL1
Column: Table_2.XLSX-Myeloid-iCAF-Unnamed_19
Caption: full ranking lists of TNBC analysis using LR hunting and SingleCellSignalR were listed in **Supplementary Tables 2**  Click here for additional data file

Genes (357): A2M ACE ACTR2 ADA ADAM10 ADAM12 ADAM15 ADAM17 ADAM28 ADAM9 ADM AFDN AGRN AGRP ANOS1 ANXA1 APLN APOA1 APOC1 APOC2 APOE APP AREG ARF1 ARPC5 ASIP AZGP1 B2M BMP2 BMP4 BMP8B BSG BST1 BTC BTLA C1QA C1QB C3 C5 C6orf15 CALM1 CALM2 CALM3 CALR CAMP CCL13 CCL17 CCL18 CCL19 CCL2 CCL20 CCL21 CCL22 CCL23 CCL28 CCL3 CCL4 CCL5 CCL7 CCL8 CCN1 CCN2 CD14 CD200 CD36 CD48 CD55 CD58 CD59 CD6 CD99 CDH1 CFH CGN CLCF1 COL16A1 COL18A1 COL1A1 COL1A2 COL3A1 COL4A1 COL4A2 COL4A4 COL4A6 COL5A1 COL5A2 COL6A1 COL6A2 COL6A3 COL7A1 COL8A1 COL9A2 COL9A3 CP CTHRC1 CXCL1 CXCL10 CXCL11 CXCL12 CXCL13 CXCL16 CXCL2 CXCL3 CXCL5 CXCL8 CXCL9 DCN DEFB1 DKK1 DKK2 DLL1 DSC2 DUSP18 EBI3 ECM1 EDN1 EFEMP1 EFEMP2 EFNA1 EFNA3 EFNA4 EFNB1 EFNB2 EREG F13A1 F8 FABP5 FADD FARP2 FBLN1 FBN1 FGF11 FGF13 FGF18 FGF7 FIRRM FN1 FST FYN GAL GAS6 GDF11 GDF9 GNAI2 GNAS GPC3 GPI GSTP1 GZMB HAS2 HBEGF HDC HEBP1 HGF HLA-A HLA-B HLA-C HLA-E HLA-G HMGB1 HRAS HSP90AA1 HSP90B1 HSPA1A HSPA8 HSPG2 IBSP ICAM1 ICAM3 ICAM4 ICOSLG IFNB1 IGF1 IGFBP4 IL10 IL15 IL16 IL18 IL1A IL1B IL1RN IL2 IL27 IL6 INHBA INSL3 IRAK4 ITGB2 ITGB3BP JAG1 KLRB1 LAMA2 LAMA3 LAMA4 LAMA5 LAMB1 LAMB2 LAMB3 LAMC1 LAMC2 LGALS1 LGALS3BP LGALS8 LIN7C LPL LRP1B LRPAP1 LTB LTBP3 LTF LUM LY6G5C MAPK1 MATN1 MDK MELTF MFAP5 MFGE8 MFNG MIA MICA MICB MMP1 MMP12 MMP13 MMP2 MMP7 MMP9 MTMR4 NAMPT NCAM1 NDP NGF NID1 NID2 NLGN2 NMU NPB NPNT NPPC NRG1 NRG2 NUCB2 OMG OSM P4HB PAPLN PDAP1 PDCD1LG2 PDGFA PDGFB PDGFC PECAM1 PGF PI3 PIGF PIP PKM PLAT PLAU PLTP PODXL PODXL2 POMC PON2 PPBP PPY PROC PROS1 PRSS23 PSAP PSEN1 PSPN PTDSS1 PTGS2 PTHLH PTN RARRES2 RBP4 RGMA RGMB RNASE2 RPS19 RPS27A RTN4 S100A8 S100A9 SAA1 SCGB3A1 SELPLG SEMA3A SEMA3C SEMA3F SEMA4A SEMA4B SEMA4C SEMA4D SEMA4F SEMA7A SERPINA1 SERPINE1 SERPINE2 SERPING1 SFRP1 SFTPD SLIT1 SPINK1 SPON2 SPP1 SPTAN1 ST6GAL1 TCTN1 TFPI TG TGFA TGFB1 TGFB2 TGM2 TGS1 THBS1 THBS2 TIMP1 TIMP2 TIMP3 TLN1 TNC TNF TNFSF10 TNFSF12 TNFSF13B TNFSF14 TNFSF18 TNFSF4 TNFSF8 TNFSF9 TP53 TPH1 TYROBP UBA52 UBB UBC UCN2 VCAM1 VCAN VCL VEGFA VEGFB VEGFC VIM VTN VWF WNT2 WNT2B WNT5A WNT7B ZG16B ZP3
Column: Table_2.XLSX-Myeloid-iCAF-Unnamed_24
Caption: full ranking lists of TNBC analysis using LR hunting and SingleCellSignalR were listed in **Supplementary Tables 2**  Click here for additional data file

Genes (285): ABCA1 ACKR2 ACKR3 ACKR4 ACVR1 ACVR1B ACVR2A ACVR2B ACVRL1 ADAM17 ADCY1 ADCY7 ADCY9 ADGRE2 ADGRE5 ADGRG1 ADGRL4 ADORA1 ADRA2A ADRB2 AGTR1 ALCAM AMFR APLNR APLP2 AQP1 ASGR1 ATRN AXL BAMBI BDKRB2 BEX3 BMPR1A BMPR1B BMPR2 C5AR1 C5AR2 CACHD1 CACNA1C CANX CAV1 CCR1 CCR10 CCR6 CCR7 CD109 CD151 CD2 CD200R1 CD22 CD36 CD38 CD40 CD44 CD46 CD47 CD48 CD63 CD69 CD72 CD74 CD79A CD81 CD82 CD9 CDH19 CDH2 CDH6 CELSR1 CLEC2D CMKLR1 CNTN1 COL13A1 CSPG4 CXCR4 DCBLD2 DDR1 DDR2 DPP4 DSG2 EDNRA EDNRB EFNA3 EGFR ENG EPHA2 EPHA3 EPHB2 EPHB6 ERAP1 ERBB2 ERG28 EZR F11R F2R F3 FAS FGFR1 FGFR2 FLT1 FXYD6 FZD1 FZD3 FZD4 FZD6 FZD7 FZD8 GFRA1 GJB2 GP1BA GPC1 GPC4 GPR162 GPR37 GRIN2D HFE HLA-F HRH1 HTR2A ICOS IFITM1 IFNAR1 IGF1R IGF2R IL10RB IL15RA IL17RC IL18BP IL18R1 IL1R1 IL1R2 IL1RAP IL27RA IL36R IL6R IL6ST INSR ITGA1 ITGA11 ITGA2 ITGA3 ITGA4 ITGA5 ITGA6 ITGA8 ITGA9 ITGAE ITGAV ITGB1 ITGB2 ITGB3 ITGB5 ITGB8 JMJD6 KCND2 KCNJ15 KCNN4 KCNQ3 KIDINS220 KLRC1 KLRD1 KLRK1 KREMEN1 LDLR LIFR LINGO1 LRP1 LRP11 LRP5 LRP6 LTBR LY96 LYVE1 MAGED1 MARCO MCAM MGRN1 MRC2 MSN MUSK MYLK NCSTN NECTIN2 NGFR NOTCH1 NOTCH2 NOTCH3 NPR2 NPR3 NPTN NRP1 NRP2 NRXN2 NT5E NTRK1 ORAI2 OSMR PDCD2 PDE1A PDE1B PDGFRA PDGFRB PGAP6 PGRMC1 PILRA PLAUR PLD2 PLPP6 PLSCR4 PLXNA1 PLXNA2 PLXNA4 PLXNB1 PLXNB2 PLXNC1 PLXND1 PRLR PROCR PTGDR PTGIR PTH1R PTPRA PTPRF PTPRM PTPRS PTPRU PVR RAMP2 RAMP3 RHBDL2 RIPK1 ROBO1 ROBO3 ROR1 ROR2 RPSA RXRA RYK S1PR3 SCARB1 SDC1 SDC2 SDC3 SDC4 SELE SELL SIRPA SLC16A4 SLC40A1 SMAD3 SORT1 STRA6 TBXA2R TFRC TGFBR1 TGFBR2 TGFBR3 THBD THY1 TLR2 TLR4 TLR5 TLR6 TMEM222 TMEM67 TNFRSF10A TNFRSF10B TNFRSF10D TNFRSF11B TNFRSF12A TNFRSF13C TNFRSF14 TNFRSF18 TNFRSF19 TNFRSF1A TNFRSF1B TNFRSF21 TNFRSF8 TRADD TRAF2 TREM1 TSHR UNC5B VANGL1 VLDLR
Column: Table_2.XLSX-Myeloid-iCAF-Unnamed_25
Caption: full ranking lists of TNBC analysis using LR hunting and SingleCellSignalR were listed in **Supplementary Tables 2**  Click here for additional data file

Genes (367): A2M ACTR2 ADA ADAM10 ADAM12 ADAM15 ADAM17 ADAM23 ADAM28 ADAM9 ADM ADM2 AFDN AGRN AGT ALOX5AP ANGPT1 ANOS1 ANXA1 APOA1 APOE APP AREG ARF1 ARPC5 ASIP AZGP1 B2M BDNF BGN BMP2 BMP4 BMP7 BST1 BST2 C1QA C1QB C3 C5 CALM1 CALM2 CALM3 CALR CCL11 CCL14 CCL2 CCL26 CCL27 CCL3 CCL4 CCL5 CCL8 CCN1 CCN2 CD14 CD1D CD34 CD36 CD47 CD48 CD52 CD55 CD58 CD59 CD99 CEACAM1 CEACAM6 CFH CLCF1 CLEC2B COL14A1 COL16A1 COL18A1 COL1A1 COL1A2 COL2A1 COL3A1 COL4A1 COL4A2 COL4A5 COL5A1 COL5A2 COL5A3 COL6A1 COL6A2 COL6A3 COL7A1 COL9A2 COL9A3 CP CSF1 CTF1 CTHRC1 CX3CL1 CXCL1 CXCL10 CXCL11 CXCL12 CXCL13 CXCL16 CXCL2 CXCL3 CXCL6 CXCL8 CXCL9 DLK1 DLK2 DLL1 DLL3 DLL4 DUSP18 EDA EDIL3 EFEMP2 EFNA1 EFNA3 EFNA4 EFNA5 EFNB1 EFNB2 EFNB3 EREG F10 F12 F13A1 F7 F8 FABP5 FADD FARP2 FASLG FAT4 FBLN1 FBN1 FGF1 FGF10 FGF11 FGF12 FGF13 FGF18 FGF2 FGF7 FLT3LG FN1 FST FYN GAL GAS6 GCG GDF10 GDF11 GDF9 GDNF GH1 GNAI2 GNAS GNB3 GPC3 GPC6 GPI GSTP1 HAS2 HBEGF HEBP1 HGF HLA-A HLA-B HLA-C HLA-E HLA-F HLA-G HMGB1 HRAS HSP90AA1 HSP90B1 HSPA1A HSPA8 HSPG2 ICAM1 ICAM2 ICAM3 ICAM4 IGF1 IGF2 IL10 IL11 IL12A IL15 IL16 IL18 IL1B IL34 IL6 IL7 INHBA INHBB IRAK4 ITGB3BP JAG1 JAM3 KITLG KLK3 KLRB1 LAMA1 LAMA2 LAMA4 LAMA5 LAMB1 LAMB2 LAMC1 LAMC3 LGALS1 LGALS3BP LGALS9 LIN7C LIPC LPL LRP1B LRPAP1 LTA LTBP1 LTBP3 LUM LY6G5C LYZ MADCAM1 MATN1 MDK MELTF MFAP2 MFAP5 MFGE8 MICA MMP12 MMP13 MMP2 MRC1 MTMR4 NAMPT NCAM1 NGF NID1 NLGN1 NLGN2 NPB NRG2 NTN1 NTNG2 NUCB2 OMG P4HB PAPLN PCSK9 PDAP1 PDCD1LG2 PDGFA PDGFD PENK PGF PI3 PIP PKM PLAT PLAU PLTP PMCH PNOC PODXL2 POMC PROS1 PRSS23 PSAP PSEN1 PSPN PTDSS1 PTGS2 PTH2 PTHLH PTMA PTN PVR QDPR RARRES2 RELN REN RGMA RGMB RIMS2 RPS19 RPS27A RSPO1 RSPO3 RTN4 S100A1 SELPLG SEMA3A SEMA3B SEMA3D SEMA3G SEMA4A SEMA4C SEMA4D SEMA4F SEMA4G SEMA6A SEMA6D SEMA7A SERPINA1 SERPINE1 SERPINE2 SERPING1 SFRP1 SHANK1 SHBG SLIT2 SLPI SORBS1 SPINT1 SPON2 SPP1 SPTAN1 ST6GAL1 SYK TF TFPI TGFB1 TGFB2 TGFB3 TGM2 TGS1 THBS1 THBS2 THPO TIMP1 TIMP2 TIMP3 TLN1 TNC TNF TNFSF10 TNFSF12 TNFSF13B TNFSF14 TNFSF4 TNFSF9 TP53 TPH1 TSLP TYROBP UBA52 UBB UBC UCN2 VASP VCAM1 VCAN VCL VEGFA VEGFB VEGFC VIM VTN WNT2 WNT5A WNT7B ZG16B ZP3
Column: Table_2.XLSX-iCAF-Myeloid-iCAF_ligand_Myeloid_receptor
Caption: full ranking lists of TNBC analysis using LR hunting and SingleCellSignalR were listed in **Supplementary Tables 2**  Click here for additional data file

Genes (276): ABCA1 ACKR1 ACKR2 ACKR4 ACVR1 ACVR1B ACVR1C ACVR2A ADAM17 ADCY7 ADCY9 ADGRE2 ADGRE5 ADORA1 ADORA2B ADRA2A ADRA2B ADRB2 ALOX5 AMFR APLP2 AQP1 ASGR1 ASGR2 ATP6AP2 AXL BAMBI BCAM BEX3 BMPR1A BMPR2 C3AR1 C5AR1 C5AR2 CALCR CALCRL CANX CATSPER1 CAV1 CCR1 CCR2 CCR5 CCRL2 CD109 CD151 CD19 CD1A CD1B CD2 CD209 CD22 CD226 CD247 CD36 CD3G CD4 CD44 CD46 CD47 CD48 CD63 CD69 CD72 CD74 CD79A CD81 CD82 CD9 CD93 CD96 CEACAM1 CLEC2D CMKLR1 CNTNAP1 CR1 CSF1R CX3CR1 CXCR2 CXCR3 CXCR4 DCHS1 DDR2 DPP4 DYSF EDA2R EDNRB ENG EPHA4 EPHB2 EPHB4 EPHB6 EPOR ERAP1 ERBB2 ERBB3 EZR F11R F3 FAS FCGR2A FGFR1 FLT3 FPR1 FPR2 FPR3 FXYD6 FZD1 FZD2 FZD5 GFRA1 GFRA2 GHR GPC4 GPR162 GPR84 GRIN2C GRIN2D HAVCR2 HFE HLA-F HMMR HTR7 IFITM1 IGF1R IGF2R IL10RA IL10RB IL11RA IL12RB1 IL17RC IL1R2 IL1RAP IL2RA IL2RG IL6R IL6ST IL7R INSR ITGA11 ITGA4 ITGA5 ITGA6 ITGA7 ITGA8 ITGA9 ITGAL ITGAM ITGAV ITGAX ITGB1 ITGB2 ITGB5 ITGB7 JMJD6 KCNJ15 KCNN4 KCNQ1 KIDINS220 KLRC1 KLRF1 KLRK1 LDLR LGR4 LILRA4 LILRB1 LILRB2 LPAR3 LRP1 LRRC4 LTBR LY96 LYVE1 MAGED1 MC1R MERTK MRC2 MSN MYLK NCSTN NECTIN2 NEO1 NGFR NOTCH1 NOTCH2 NOTCH4 NPTN NRP1 NRP2 NRXN2 NTRK2 OGFR OPRL1 OPRM1 ORAI2 P2RY12 PDCD2 PDE1B PDGFRA PDGFRB PECAM1 PGAP6 PILRA PLAUR PLD2 PLXNA1 PLXNA2 PLXNA3 PLXNB2 PLXNC1 PLXND1 PRLR PTGDR2 PTGIR PTPRA PTPRC PTPRS RAMP1 RIPK1 ROBO1 ROBO3 ROBO4 RPSA RXRA S1PR1 S1PR3 S1PR4 SCARB1 SCARF1 SDC2 SDC3 SDC4 SELL SIGLEC10 SIRPA SIRPB1 SIRPG SLC37A1 SLC40A1 SMAD3 SORL1 SORT1 SPN ST14 TFRC TGFBR1 TGFBR2 TGFBR3 THBD TLR1 TLR2 TLR4 TLR5 TLR6 TLR7 TMEM222 TNFRSF10A TNFRSF10B TNFRSF10C TNFRSF10D TNFRSF11B TNFRSF12A TNFRSF13C TNFRSF14 TNFRSF1A TNFRSF1B TNFRSF21 TNFRSF25 TNFRSF8 TNFRSF9 TRAF2 TREM1 TREM2 TYROBP UNC5B VIPR1 ZNRF3
Column: Table_2.XLSX-iCAF-Myeloid-Unnamed_1
Caption: full ranking lists of TNBC analysis using LR hunting and SingleCellSignalR were listed in **Supplementary Tables 2**  Click here for additional data file

Genes (435): A2M ACTR2 ADA ADAM10 ADAM12 ADAM15 ADAM17 ADAM23 ADAM28 ADAM9 ADM ADM2 AFDN AGRN AGT ALOX5AP AMH ANGPT1 ANGPT2 ANGPTL2 ANGPTL4 ANOS1 ANXA1 APOA1 APOD APOE APP AREG ARF1 ARPC5 ASIP AZGP1 B2M BCAN BGN BMP2 BMP4 BMP6 BMP7 BMP8A BSG BST1 BST2 C1QA C1QB C3 C4A C4B C5 CALM1 CALM2 CALM3 CALR CCL11 CCL13 CCL17 CCL19 CCL2 CCL26 CCL28 CCL3 CCL4 CCL5 CCL7 CCL8 CCN1 CCN2 CD14 CD200 CD24 CD274 CD34 CD36 CD47 CD48 CD52 CD55 CD58 CD59 CD6 CD70 CD99 CDH1 CEACAM1 CFH CHAD CKLF CLCF1 CNTF COL14A1 COL16A1 COL18A1 COL1A1 COL1A2 COL2A1 COL3A1 COL4A1 COL4A2 COL4A3 COL4A4 COL4A5 COL4A6 COL5A1 COL5A2 COL5A3 COL6A1 COL6A2 COL6A3 COL7A1 COL8A1 COL9A1 COL9A2 COL9A3 COMP CRIPTO CSF1 CTF1 CTHRC1 CX3CL1 CXCL1 CXCL10 CXCL11 CXCL12 CXCL13 CXCL16 CXCL2 CXCL3 CXCL6 CXCL8 CXCL9 DCN DHH DKK2 DLK1 DLK2 DLL1 DLL3 DSC2 DUSP18 ECM1 EDA EDIL3 EDN3 EFEMP1 EFEMP2 EFNA1 EFNA3 EFNA4 EFNA5 EFNB1 EFNB2 EFNB3 EGFL8 EREG F10 F12 F13A1 F7 F8 FABP5 FADD FARP2 FASLG FAT4 FBLN1 FBLN2 FBN1 FGF1 FGF10 FGF11 FGF12 FGF13 FGF14 FGF18 FGF2 FGF7 FIRRM FLT3LG FN1 FST FYN GAL GAS6 GDF10 GDF11 GDF5 GDF6 GDF9 GDNF GNAI2 GNAS GNB3 GPC3 GPC6 GPI GREM1 GSTP1 GZMB HAS2 HBEGF HEBP1 HGF HLA-A HLA-B HLA-C HLA-E HLA-F HLA-G HMGB1 HRAS HSP90AA1 HSP90B1 HSPA1A HSPA8 HSPG2 ICAM1 ICAM2 ICAM3 ICAM4 ICAM5 ICOSLG IGF1 IGF2 IGFBP4 IL10 IL11 IL12A IL15 IL16 IL18 IL1B IL34 IL6 IL7 INHBA INHBB IRAK4 ITGB2 ITGB3BP JAG1 JAM3 KITLG KLK3 KLRB1 L1CAM LAMA1 LAMA2 LAMA4 LAMA5 LAMB1 LAMB2 LAMC1 LAMC2 LAMC3 LEFTY2 LGALS1 LGALS3BP LGALS8 LGALS9 LIF LIN7C LPL LRPAP1 LTB LTBP1 LTBP3 LTF LUM LY6G5C LY86 LYPD3 LYZ MADCAM1 MAPK1 MATN1 MDK MELTF MFAP2 MFAP5 MFGE8 MFNG MICB MMP13 MMP2 MMP7 MMP9 MTMR4 MYOC NAMPT NCAM1 NDP NGF NID1 NLGN1 NLGN2 NLGN3 NPNT NPW NRG1 NRG2 NTF3 NTN1 NTNG2 NUCB2 NXPH3 OMG OSM OXT P4HB PAPLN PCSK9 PDAP1 PDCD1LG2 PDGFA PDGFB PDGFC PDGFD PENK PGF PI3 PIGF PIP PKM PLAT PLAU PLTP PODXL PODXL2 POMC PON2 PROS1 PRSS23 PSAP PSEN1 PSPN PTDSS1 PTGS2 PTHLH PTMA PTN PVR QDPR RARRES2 RELN RGMA RGMB RIMS2 RPS19 RPS27A RSPO1 RSPO3 RTN4 S100A1 S100A8 S100A9 SCGB3A1 SELPLG SEMA3A SEMA3B SEMA3C SEMA3D SEMA3G SEMA4A SEMA4B SEMA4C SEMA4D SEMA4F SEMA4G SEMA5A SEMA6A SEMA6D SEMA7A SERPINA1 SERPINE1 SERPINE2 SERPING1 SFRP1 SHBG SLIT2 SLPI SORBS1 SPINT1 SPON2 SPP1 SPTAN1 SPTBN2 TAC1 TCTN1 TFPI TGFB1 TGFB2 TGFB3 TGM2 TGS1 THBS1 THBS2 THPO TIMP1 TIMP2 TIMP3 TLN1 TNC TNF TNFSF10 TNFSF12 TNFSF13 TNFSF13B TNFSF14 TNFSF4 TNFSF9 TP53 TSLP TYROBP UBA52 UBB UBC UCN VASP VCAM1 VCAN VCL VEGFA VEGFB VEGFC VIM VTN VWF WNT11 WNT2 WNT2B WNT3 WNT7B YARS1 ZG16B ZP3
Column: Table_2.XLSX-iCAF-Myeloid-Unnamed_6
Caption: full ranking lists of TNBC analysis using LR hunting and SingleCellSignalR were listed in **Supplementary Tables 2**  Click here for additional data file

Genes (391): ABCA1 ACKR1 ACKR2 ACKR4 ACVR1 ACVR1B ACVR1C ACVR2A ACVRL1 ADAM17 ADCY7 ADCY9 ADGRE2 ADGRE5 ADGRG1 ADORA1 ADORA2B ADRA2A ADRA2B ADRB2 ADRB3 AGR2 AGTR1 ALCAM ALK ALOX5 AMFR APLP2 AQP1 ASGR1 ASGR2 ATRN AXL BAMBI BCAM BEX3 BMPR1A BMPR2 C3AR1 C5AR1 C5AR2 CACHD1 CALCRL CANX CATSPER1 CAV1 CCR1 CCR10 CCR2 CCR3 CCR4 CCR5 CCR7 CCR8 CCRL2 CD109 CD151 CD180 CD19 CD1A CD1B CD2 CD200R1 CD209 CD226 CD244 CD247 CD27 CD28 CD36 CD3D CD3G CD4 CD40 CD44 CD46 CD47 CD48 CD63 CD69 CD72 CD74 CD79A CD80 CD81 CD82 CD9 CD93 CD96 CELSR1 CHRM3 CLDN4 CLEC2D CMKLR1 CNTFR CNTN1 COL17A1 CR1 CRHR1 CSF1R CX3CR1 CXCR1 CXCR2 CXCR3 CXCR4 CXCR6 DCBLD2 DCHS1 DDR1 DPP4 DSG2 DYSF EDA2R EDAR EDNRA EDNRB EFNA3 EGFR ENG EPHA1 EPHA2 EPHA4 EPHB1 EPHB2 EPHB3 EPHB4 EPHB6 EPOR ERAP1 ERBB2 ERBB3 ERBB4 ESAM EZR F11R F2R F3 FAS FGFR1 FGFR2 FGFRL1 FLT1 FLT3 FLT4 FPR1 FPR2 FPR3 FXYD6 FZD1 FZD2 FZD3 FZD4 FZD5 FZD7 FZD9 GFRA1 GFRA2 GJB2 GPC1 GPC2 GPC4 GPR162 GPR75 GPR84 GRIN2D HAVCR2 HFE HLA-F HMMR HTR2A ICOS IFITM1 IGF1R IGF2R IL10RA IL10RB IL11RA IL12RB1 IL15RA IL17RC IL18BP IL18R1 IL18RAP IL1R1 IL1R2 IL1RAP IL2RA IL2RB IL2RG IL36R IL6R IL6ST IL7R INSR ITGA1 ITGA2 ITGA2B ITGA3 ITGA4 ITGA5 ITGA6 ITGA9 ITGAD ITGAE ITGAL ITGAM ITGAV ITGAX ITGB1 ITGB2 ITGB3 ITGB4 ITGB5 ITGB6 ITGB7 ITGB8 JMJD6 KCNA3 KCNJ10 KCNJ15 KCNN4 KCNQ1 KCNQ3 KCNQ5 KDR KIDINS220 KIR3DL2 KIT KLRC1 KLRD1 KLRG1 KLRK1 LDLR LEPR LGR4 LGR6 LIFR LILRA4 LILRB1 LILRB2 LPAR3 LRP1 LRP11 LRP2 LRP5 LRP6 LRP8 LRRC4 LTBR LY96 LYVE1 MAGED1 MARCO MERTK MET MGRN1 MRC2 MSN MYLK NCR3 NCSTN NECTIN2 NEO1 NGFR NOTCH1 NOTCH2 NOTCH3 NOTCH4 NPTN NRP1 NRP2 NRXN2 NT5E NTRK2 OGFR ORAI2 OXTR P2RY12 PDCD1 PDCD2 PDE1B PDGFRA PDGFRB PECAM1 PGAP6 PGRMC1 PILRA PLAUR PLD2 PLPP6 PLSCR4 PLXNA1 PLXNA2 PLXNA3 PLXNA4 PLXNB1 PLXNB2 PLXNC1 PLXND1 PRLR PTCH2 PTGDR PTGDR2 PTGIR PTPRA PTPRC PTPRF PTPRM PTPRS PVR RAMP1 RAMP2 RAMP3 RIPK1 ROBO1 ROBO3 RPSA RTN4R RXRA RYK S1PR1 S1PR3 S1PR4 SCARB1 SCARF1 SDC1 SDC2 SDC3 SDC4 SELE SELL SELP SIGLEC10 SIRPA SIRPB1 SIRPG SLC16A4 SLC37A1 SLC45A3 SMAD3 SORL1 SORT1 SPN ST14 TACR2 TFRC TGFBR1 TGFBR2 TGFBR3 THBD THY1 TIE1 TIGIT TLR1 TLR2 TLR4 TLR5 TLR6 TLR7 TMEM222 TMEM67 TNFRSF10A TNFRSF10B TNFRSF10C TNFRSF10D TNFRSF11B TNFRSF12A TNFRSF13B TNFRSF13C TNFRSF14 TNFRSF1A TNFRSF1B TNFRSF21 TNFRSF25 TNFRSF4 TNFRSF8 TNFRSF9 TRADD TRAF2 TREM1 TREM2 TSHR TSPAN1 TYRO3 TYROBP UNC5B VANGL1 VIPR1 VIPR2 XCR1 ZNRF3
Column: Table_2.XLSX-iCAF-Myeloid-Unnamed_7
Caption: full ranking lists of TNBC analysis using LR hunting and SingleCellSignalR were listed in **Supplementary Tables 2**  Click here for additional data file

Genes (311): A2M ACTR2 ADAM10 ADAM12 ADAM15 ADAM17 ADAM9 ADM AFDN AGRN ALOX5AP AMH ANGPT1 ANGPTL3 ANOS1 ANXA1 APLN APOD APOE APP AREG ARF1 ARPC5 AZGP1 B2M BGN BMP4 BMP8A BST1 BST2 C1QA C1QB C3 C4A CALM1 CALM2 CALM3 CALR CCL11 CCL19 CCL2 CCL26 CCL3 CCL4 CCL5 CCN1 CCN2 CD14 CD200 CD274 CD34 CD47 CD52 CD55 CD58 CD59 CD99 CDH1 CFH CLCF1 COL11A1 COL14A1 COL16A1 COL18A1 COL1A1 COL1A2 COL3A1 COL4A1 COL4A2 COL4A3 COL4A4 COL5A1 COL5A2 COL5A3 COL6A1 COL6A2 COL6A3 COL7A1 COL8A1 COL9A2 COMP CSF1 CTF1 CTHRC1 CX3CL1 CXCL1 CXCL10 CXCL11 CXCL12 CXCL13 CXCL16 CXCL2 CXCL3 CXCL9 DCN DEFB1 DLK1 DLL3 DSC2 DUSP18 EBI3 EDIL3 EFEMP1 EFEMP2 EFNA1 EFNB1 EFNB2 EFNB3 F10 F12 F13A1 FABP5 FADD FARP2 FAT4 FBLN1 FBLN2 FBN1 FGF1 FGF11 FGF5 FGF7 FLT3LG FN1 FST FYN GAL GAS6 GDF11 GDNF GNAI2 GNAS GPC3 GPC6 GPI GSTP1 GZMB HAS2 HBEGF HEBP1 HGF HLA-A HLA-B HLA-C HLA-E HLA-F HLA-G HMGB1 HRAS HSP90AA1 HSP90B1 HSPA1A HSPA8 HSPG2 ICAM1 ICAM3 ICAM5 IGF1 IGF2 IGFL2 IL10 IL11 IL17B IL1B IL34 IL6 IL7 INHBA INHBB IRAK4 ITGB2 ITGB3BP JAG1 JAM3 LAMA1 LAMA2 LAMA4 LAMA5 LAMB1 LAMB2 LAMC1 LAMC2 LAMC3 LEFTY2 LGALS1 LGALS3BP LGALS9 LIN7C LPL LRPAP1 LTB LTBP1 LTBP3 LTF LUM LYPD3 LYZ MADCAM1 MDK MELTF MFAP2 MFAP5 MFGE8 MMP1 MMP13 MMP2 MMP7 MMP9 NAMPT NID1 NLGN2 NPNT NPW NRG1 NUCB2 OMG P4HB PAPLN PDCD1LG2 PDGFC PGF PI3 PIGF PIP PKM PLAT PLAU PLTP PODXL PODXL2 POMC PROS1 PRSS23 PSAP PSEN1 PTDSS1 PTGS2 PTHLH PTN PVR QDPR RARRES2 RELN RGMA RPS19 RPS27A RSPO3 RTN4 S100A8 S100A9 SAA1 SCT SELPLG SEMA3B SEMA3C SEMA4A SEMA4D SEMA4F SEMA5A SEMA6A SEMA6D SEMA7A SERPINA1 SERPINE1 SERPINE2 SERPING1 SFRP1 SLIT2 SLPI SORBS1 SPINT1 SPON2 SPP1 SPTAN1 ST6GAL1 TCTN1 TFPI TGFB1 TGFB3 TGM2 TGS1 THBS1 THBS2 TIMP1 TIMP2 TIMP3 TLN1 TNC TNFSF10 TNFSF12 TNFSF13 TNFSF13B TP53 TYROBP UBA52 UBB UBC VASP VCAM1 VCAN VCL VEGFA VEGFB VEGFC VIM VTN WNT2 WNT5A WNT7B ZG16B ZP3
Column: Table_2.XLSX-iCAF-Myeloid-Unnamed_12
Caption: full ranking lists of TNBC analysis using LR hunting and SingleCellSignalR were listed in **Supplementary Tables 2**  Click here for additional data file

Paper: PMC8420858 (part 10 of 13)
